Gene lists read by software from the paper's tables and supplementary files (Rummagene). Names were converted to human gene symbols, whatever the organism studied; row order is not kept.

Genes (20): CCL11 CCL13 CCL15 CCL2 CCL22 CCL23 CCL24 CCL3 CCL8 CX3CL1 CXCL10 CXCL11 CXCL12 CXCL16 CXCL2 CXCL8 CXCL9 IL4 MIF OCA2
Column: 10067_2024_7209_MOESM1_ESM.xls-Sheet1-1_Protein_microarray_screening_results_for_24_cytokines

Paper: PMC11582166
